Paper: PMC13630856
Gene lists read by software from the paper's tables and supplementary files (Rummagene). Names were converted to human gene symbols, whatever the organism studied; row order is not kept.

Column: BPA-36-e70106-s003.xlsx-B_Key_resources_table-Unnamed_1
Genes (46): ABCB1, ARHGEF26, ASTN1, BCAN, C1QA, C1QL1, CD2, CD3D, CD3G, CD68, CDK1, CENPF, CEP55, CLDN11, CRB1, CXCL16, CYBB, ENPP2, ERG, ETV1, FHL1, FOLR2, FOXG1, FPR1, GAPDH, GTSE1, GZMA, HEY1, HPRT1, IFI30, IGSF6, LILRB4, MAG, MOBP, NKX6-2, NUSAP1, OLR1, PDGFRA, PMP2, RGMA, RRM2, SERPINE2, SOX11, TREM2, UBE2C, VWF

Column: BPA-36-e70106-s003.xlsx-F_Key_Genes_Analysis_1-Unnamed_2
Genes (23): AIF1, APOC2, C1QA, C1QC, CCL4L2, CD14, CD68, CXCL16, CXCL8, CYBB, DAB2, EVI2A, FCER1G, FOLR2, GPR34, GPSM3, IGSF6, ITGB2, LILRB4, LTC4S, MS4A7, RNASE1, TREM2

Column: BPA-36-e70106-s003.xlsx-F_Key_Genes_Analysis_1-Unnamed_10
Genes (10): BCAN, C1QL1, DSEL, ETV1, HEY1, MAGEF1, PDGFRA, PMP2, SOX11, SOX2

Column: BPA-36-e70106-s003.xlsx-F_Key_Genes_Analysis_1-Unnamed_26
Genes (10): CCL5, CD2, CD3D, CD3E, CD3G, CD48, CD69, CYTIP, GZMA, IKZF1

Column: BPA-36-e70106-s003.xlsx-F_Key_Genes_Analysis_1-Unnamed_42
Genes (5): CDKN1C, CLDN11, CMTM5, ELOVL1, HEPN1

Column: BPA-36-e70106-s003.xlsx-F_Key_Genes_Analysis_1-Unnamed_50
Genes (10): BIRC5, CDK1, EZH2, GTSE1, MKI67, NUSAP1, PBK, RRM2, TOP2A, UBE2C

Column: BPA-36-e70106-s003.xlsx-F_Key_Genes_Analysis_1-Unnamed_58
Genes (10): B3GNT5, CYBB, EVI2B, FPR1, GPR183, HLA-DQA1, IFI30, IL1B, OLR1, PLEK

Column: BPA-36-e70106-s003.xlsx-F_Key_Genes_Analysis_1-Unnamed_66
Genes (9): BIRC5, CENPF, CENPM, CEP55, MKI67, RRM2, TPX2, TYMS, UBE2C

Column: BPA-36-e70106-s003.xlsx-F_Key_Genes_Analysis_1-Unnamed_74
Genes (10): BCAN, ETV1, MARCKSL1, METRN, PDGFRA, RPAIN, SOX11, SOX2, SOX4, SRSF1

Column: BPA-36-e70106-s003.xlsx-F_Key_Genes_Analysis_1-Unnamed_82
Genes (8): C1QL1, DSEL, FHL1, OLIG1, PDGFRA, SCG3, SERPINE2, SOX11

Column: BPA-36-e70106-s003.xlsx-G_Key_Genes_Analysis_2-Unnamed_2
Genes (15): ABCB1, ADGRL4, ATP10A, BTNL9, CGNL1, ELOVL7, ERG, MECOM, MYRIP, PDE10A, PTPRB, RASGRF2, ST8SIA6, THSD4, VWF

Column: BPA-36-e70106-s003.xlsx-G_Key_Genes_Analysis_2-Unnamed_10
Genes (14): ABCC9, ADGRD1, COL1A2, CRISPLD2, MYO1B, NID1, P2RY14, PDE3A, PDGFRB, PLXDC1, RGS5, RIPOR3, RNF152, TRPC4

Column: BPA-36-e70106-s003.xlsx-G_Key_Genes_Analysis_2-Unnamed_18
Genes (15): C10orf90, CNDP1, ENPP2, FRMD5, MAG, MAP7, MOBP, NKAIN2, NKX6-2, PEX5L, SH3GL3, SLC5A11, SPOCK3, ST18, ZNF536

Column: BPA-36-e70106-s003.xlsx-G_Key_Genes_Analysis_2-Unnamed_26
Genes (15): ARHGEF26, ASTN1, BMP7, CRB1, DCLK1, FGF14, FOXG1, GPR37L1, KCNJ10, LRRN1, NCAN, NLGN4X, RFX4, RGMA, TMEM132B
